Paper: PMC12678542
Gene lists read by software from the paper's tables and supplementary files (Rummagene). Names were converted to human gene symbols, whatever the organism studied; row order is not kept.

Column: 415_2025_13444_MOESM1_ESM.docx-0-Gene
Genes (8): ATXN1 ATXN2 ATXN3 ATXN7 ATXN8 CACNA1A PPP2R2B TBP
